Paper: PMC2903560
Source: Rummagene, which extracts columns of genes from supplementary tables. Genes are given as human symbols even where the study used another organism, and not in the table's order.

Column: 1743-422X-7-136.nxml--VP4-gene_coding_assignment_in_a_PAGE_gel_containing_acrylamide_at_indicated_concentration
Caption: During the characterization by a standard **1**  The concentration of acrylamide affects VP4-gene coding assignment of group A equine rotavirus strains H-2, FI-14, and FI-23 bearing P[12] specificityG (VP7)typeG3G14G5G13G1G2G4
Genes (5): PRB3, GPANK1, BAG6, C6orf47, PPT2
